Gene lists read by software from the paper's tables and supplementary files (Rummagene). Names were converted to human gene symbols, whatever the organism studied; row order is not kept.

Genes (106): SSX5 MAGEC1 SPANXD SSX4 MAGEC3 CT47A4 MAGEA4 CT47A3 GAGE12G GAGE12B GAGE8 LUZP4 CT55 GAGE2A CT47A8 MAGEB2 MAGEA3 CT45A1 MAGEB3 MAGEA6 CT47A10 MAGEB1 MAGEA10 CBLL2 MAGEA12 CT45A2 CT47A7 SPANXN4 SPANXA2 XAGE5 PAGE2 MAGEC2 MAGEB6 XAGE1B MAGEA8 SSX1 SPANXB1 MAGEA2 FTHL17 SPANXN3 SSX4B FMR1NB MAGEB5 XAGE3 GAGE7 IL13RA2 GAGE5 GAGE12C FATE1 XAGE2 MAGEA2B TAF7L CTAG1A GAGE12H MAGEA9 SSX2 GAGE1 SAGE1 NXF2 GAGE12I CT47A5 CTAG2 SSX3 GAGE13 DDX53 PAGE2B CT45A3 CSAG2 SPANXN1 MAGEB4 TENT5D GAGE6 PLAC1 PAGE1 CT45A6 CT45A5 CT47A9 ARX MAGEA1 SPANXN5 SPANXN2 CT47A2 CT47A6 FAM133A GAGE12E PAGE5 GAGE12D NXF2B CSAG1 PASD1 CTAG1B GAGE4 SPANXA1 GAGE12F GAGE12J TFDP3 CT47A1 MAGEA11 CT47B1 CPXCR1 AKAP4 CT47A11 PAGE4 SPANXC SSX7 PAGE3
Column: pgen.1009589.s006.xlsx-Supplementary_Table_4-Supplemental_Table_3-_X_chromosome_located_Cancer_Testis_Antigens
Caption: **S3 Table**  X chromosome located Cancer Testis Antigens.(XLSX)  Click here for additional data file

Genes (23): AKAP4 MAGEC1 PAGE5 SAGE1 LUZP4 NXF2 TAF7L TENT5D FTHL17 DDX53 FATE1 CSAG1 PASD1 CT55 FMR1NB CBLL2 FAM133A ARX PLAC1 CT45A1 TFDP3 MAGEC2 CPXCR1
Column: pgen.1009589.s006.xlsx-Supplementary_Table_4-Unnamed_1
Caption: **S3 Table**  X chromosome located Cancer Testis Antigens.(XLSX)  Click here for additional data file

Genes (46): MAGEA1 MAGEA6 IL13RA2 PLAC1 MAGEA3 GAGE4 CT47B1 XAGE1B CSAG1 MAGEA12 FMR1NB CSAG2 SSX1 GAGE12D MAGEB2 CTAG1B ARX TFDP3 DDX53 GAGE12J PAGE2 XAGE5 MAGEB1 MAGEC2 MAGEA2 FAM133A MAGEB6 SSX4 PAGE2B SSX3 MAGEA11 FATE1 NXF2 MAGEC1 CT55 GAGE2A TAF7L SSX5 MAGEA8 XAGE3 PAGE4 MAGEC3 SSX2 CTAG2 PAGE5 PAGE1
Column: pgen.1009589.s008.xlsx-XCTASCORE-Supplementary_Table_5-_XCTA_rank_metric_score_in_TCGA_samples
Caption: **S5 Table**  XCTA rank metric score in TCGA samples.(XLSX)  Click here for additional data file

Paper: PMC8224860
